Paper: PMC7487539
Gene lists read by software from the paper's tables and supplementary files (Rummagene). Names were converted to human gene symbols, whatever the organism studied; row order is not kept.

Column: 13039_2020_Article_510.nxml--Gene
Genes (13): CASZ1, CHD5, GABRD, HES3, HSPG2, KCNAB2, MMP23B, PDPN, PRDM16, RERE, SKI, SPEN, UBE4B
